Paper: PMC6068466
Gene lists read by software from the paper's tables and supplementary files (Rummagene). Names were converted to human gene symbols, whatever the organism studied; row order is not kept.

Column: EMBJ-37-e98357-s005.xlsx-Table_EV3-Unnamed_1
Caption: in all our replicates of the 16.5K and 100K EV fractions (Tables EV2 and **EV3**)  Table EV3  Click here for additional data file
Genes (98): A2M, ACLY, ACTB, ACTG1, ACTN4, AHCY, ALB, ALDOA, ANXA1, ANXA11, ANXA2, ANXA4, ANXA5, ANXA6, ARF1, ATP1A1, BSG, CCT2, CCT3, CCT5, CD63, CD81, CD9, CDC42, CFL1, CLIC1, CLTC, EEF1A1, EEF2, EHD4, ENO1, EZR, FASN, FLNA, FLOT1, GAPDH, GDI2, GNAI2, GNAS, GNB1, GNB2, H4C1, H4C2, HSP90AA1, HSP90AB1, HSPA5, HSPA8, ITGA6, ITGB1, KPNB1, LAMP2, LDHA, LDHB, LGALS3BP, MFGE8, MSN, MVP, MYH9, PDCD6IP, PFN1, PGK1, PKM, PPIA, PRDX1, PRDX2, PTGFRN, RAB14, RAB1A, RAB5A, RAB5B, RAB5C, RAB7A, RAB8A, RAC1, RAN, RAP1B, RHOA, SDCBP, SLC16A1, SLC3A2, STOM, TCP1, TFRC, THBS1, TKT, TPI1, TSG101, TUBA1A, TUBA1B, TUBA1C, UBA1, VCP, YWHAB, YWHAE, YWHAG, YWHAH, YWHAQ, YWHAZ

Column: EMBJ-37-e98357-s004.xlsx-Table_EV2-Unnamed_2
Caption: were also present in all our replicates of the 16.5K and 100K EV fractions (**Tables EV2**)  Table EV2  Click here for additional data file
Genes (98): A2M, ACLY, ACTB, ACTN1, ACTN4, AHCY, ALB, ALDOA, ANXA1, ANXA11, ANXA2, ANXA4, ANXA5, ANXA6, ANXA7, ARF1, ATP1A1, BSG, CAP1, CCT2, CD81, CD9, CDC42, CFL1, CLIC1, CLTC, CLU, EEF1A1, EEF2, EHD4, ENO1, EZR, FASN, FLNA, FLOT1, FLOT2, FN1, GAPDH, GDI2, GNA13, GNAI2, GNAS, GNB1, GNB2, GPI, GSTP1, H4C1, HSP90AA1, HSP90AB1, HSPA1B, HSPA5, HSPA8, HSPB1, IQGAP1, ITGB1, LDHA, LDHB, LGALS3BP, MDH1, MSN, MYH9, MYO1C, PDCD6IP, PEBP1, PFN1, PGD, PGK1, PKM, PPIA, PRDX1, PRDX2, PRDX6, RAB10, RAB14, RAB1A, RAB1B, RAB5C, RAB7A, RAN, RAP1A, RAP1B, RAP2B, RHOA, SDCBP, SLC3A2, STOM, TAGLN2, TCP1, TFRC, TPI1, TUBB, UBA1, VCP, YWHAB, YWHAE, YWHAG, YWHAQ, YWHAZ

Column: EMBJ-37-e98357-s007.xlsx-Table_EV5-Large_EVs
Caption: (Keerthikumar et al, 2015; Minciacchi et al, 2015; Kowal et al, 2016; See also **Table EV5**)  Table EV5  Click here for additional data file
Genes (18): ANXA7, CD81, ITGA3, KIF14, KIF4A, KRT18, MMP2, MUC19, PDIA3, RACGAP1, RPS9, SDCBP, SPTBN2, TSPAN14, TSPAN9, UBR4, VIM, VPS36

Column: EMBJ-37-e98357-s007.xlsx-Table_EV5-Unnamed_1
Caption: (Keerthikumar et al, 2015; Minciacchi et al, 2015; Kowal et al, 2016; See also **Table EV5**)  Table EV5  Click here for additional data file
Genes (27): ADGRG6, ANP32A, APEX1, ATP5PO, CRYZ, CYB5R3, ECI1, ETFA, GLG1, GLS, HBA1, HINT2, ITGA5, ITGA6, KIF5B, LAMB2, MGST1, MSLN, PGLS, PHB1, PPP2R1A, PYCR3, RDH11, SFXN1, TMEM33, TOP2A, TUFM
